Source: Rummagene, which extracts columns of genes from supplementary tables. Genes are given as human symbols even where the study used another organism, and not in the table's order.

Genes (5): CNTNAP5, TRPM1, POLG, NMNAT2, ADO
Column: 40246_2019_Article_254.nxml--Gene
Caption: characterised as intronic or intergenic variants, whilst only 5 were characterised as missense: rs2236295, rs230744**1**  Functional annotation of the five identified missense variants within the psychiatric pharmacogenomics GWAS studies of interest in this studyNMNAT2ADOTRPM1POLGCNTNAP5

Paper: PMC6964087
